Source: Rummagene, which extracts columns of genes from supplementary tables. Genes are given as human symbols even where the study used another organism, and not in the table's order.

Genes (62): DCXR, PKM, MRPS23, CNPY2, ENAH, GGT1, EPO, CYTH2, CAP1, POSTN, BSG, FOXO3, NCOA3, NQO1, SPC24, KITLG, SPDYA, TFCP2, PCNA, HOXB7, DMGDH, ANXA2, CRYAB, KPNA2, GNA13, HDAC2, TFAP4, MBD2, CISD2, FSCN1, KIF11, GOLPH3, GPX2, SMYD3, NOX1, LOC102724197, PTOV1, SNW1, GOLM1, SPINK1, DCAF13, OTUB1, FBLN5, APOA1, CTSL, SUOX, CDK1, UBAP2L, LGALS3, CCAR1, ESM1, HMGB1, NEU1, NDRG1, CD44, CDT1, DLX4, RORA, FANCD2, MKNK1, ADAM9, MGAT5
Column: Table_3.xlsx-Table_S3-Table_S3_Validation_of_previously_published_predictors_for_LIHC_survival_in_OSlihc
Caption: OS, but also DSS, DFI, and PFI in OSlihc web server (Table 2 and **Table S3**)  Validation of previously published predictors for LIHC survival in OSlihc  Click here for additional data file

Genes (45): SUOX, NCOA3, BSG, HOXB7, SPC24, POSTN, ESM1, MKNK1, RORA, PCNA, ANXA2, HDAC2, NDRG1, ADAM9, MRPS23, GOLM1, CDT1, NOX1, TFAP4, CISD2, GPX2, GOLPH3, CRYAB, PTOV1, DCXR, KITLG, SMYD3, NQO1, FANCD2, OTUB1, UBAP2L, DLX4, CTSL, CCAR1, PKM, DMGDH, DCAF13, CDK1, CNPY2, CAP1, NEU1, SPINK1, GNA13, MBD2, KPNA2
Column: Table_3.xlsx-Table_S3-Unnamed_1
Caption: OS, but also DSS, DFI, and PFI in OSlihc web server (Table 2 and **Table S3**)  Validation of previously published predictors for LIHC survival in OSlihc  Click here for additional data file

Genes (5): WIPI1, CSNK2A2, MID1, ATG9A, CXCL1
Column: fphar-11-00875.nxml--Gene_symbol
Caption: S4. Notably, all these four genes exhibited good performance in predicting LIHC patient outcome (**Table 3**)  Evaluation of novel potential prognostic biomarkers for LIHC in OSlihccut-offATG9AOSDSSDFIPFIWIPI1CXCL1CSNK2A2

Paper: PMC7298068
